Gene lists read by software from the paper's tables and supplementary files (Rummagene). Names were converted to human gene symbols, whatever the organism studied; row order is not kept.

Genes (12): SLC39A6, SLC39A7, SLC39A12, SLC39A13, SLC39A10, SLC39A1, SLC39A14, SLC39A8, GAPDH, SLC39A9, SLC39A11, TGFBR1
Column: ijms-23-00448.nxml--Gene
Caption: that of GAPDH. Sequences of the forward and reverse primer strands are listed in **Table 1**  Primers for real-time RT-PCR used in this studyZIP1ZIP2ZIP3ZIP4ZIP6ZIP7ZIP8ZIP9ZIP10ZIP11ZIP12ZIP13ZIP14ZnT1DMT1ALK1ALK5Smad2Smad3GAPDH

Paper: PMC8745387
